Gene lists read by software from the paper's tables and supplementary files (Rummagene). Names were converted to human gene symbols, whatever the organism studied; row order is not kept.

Genes (7): ATP5PF, F2, F3, F5, F7, F8, F9
Column: sensors-25-07018.nxml-Table_3-Label

Paper: PMC12656297
